Source: Rummagene, which extracts columns of genes from supplementary tables. Genes are given as human symbols even where the study used another organism, and not in the table's order.

Genes (5): IFI27, SOWAHD, TRMT10A, ALKBH7, CCR2
Column: 12964_2026_3206_MOESM2_ESM.xlsx-Table_S11-Unnamed_1

Paper: PMC13570552
